Gene lists read by software from the paper's tables and supplementary files (Rummagene). Names were converted to human gene symbols, whatever the organism studied; row order is not kept.

Genes (520): ABCA13, ACAP2, ACSL1, ACTN1, ADAM8, ADAR, ADGRE5, ADGRG3, ADIPOR1, AFTPH, AGO2, AGO4, AGTPBP1, AKNA, ANKRD12, ANKRD17, ANP32A, ANXA5, AP1G1, APBB1IP, ARAP1, ARHGAP25, ARHGDIA, ARHGDIB, ARHGEF2, ARID4B, ARID5A, ARIH1, ARL5B, ARL8A, ARPC2, ARPC5, ARRDC3, ASAP1, ASH1L, ATG2A, ATG3, ATP11B, ATP13A3, ATP6V0D1, ATP6V1C1, ATXN1, ATXN7, AZIN1, B4GALT5, BACH1, BAZ1A, BAZ2B, BCL2L11, BCL6, BICD2, BICRAL, BTG1, CACUL1, CALM2, CALM3, CAMKK2, CAPNS1, CAPRIN1, CAPZA1, CAPZB, CASC3, CAST, CCDC186, CCDC6, CCNG2, CCNI, CCR1, CD300A, CD37, CDC42, CDC42EP2, CDC42EP3, CDC42SE1, CEACAM3, CFLAR, CHD1, CHD2, CHMP2A, CHMP4B, CHST15, CLK1, CNBP, CNN2, CNOT1, CORO1A, CREBRF, CSDE1, CSF2RB, CSNK1D, CTSS, CXCR1, CXCR2, CYB5R4, CYBB, CYFIP2, CYLD, CYRIB, CYTH4, DAP, DDIT4, DDX17, DEDD2, DENND5A, DIP2B, DNAJC5, DOCK5, DOK3, DSE, DYRK1A, ECE1, EEF1A1, EEF1G, EEF2, EHD1, EIF3F, EIF3L, EIF4B, EIF4E3, EIF4G2, EIF4G3, ELF4, ELOVL5, EML4, ERBIN, ERGIC1, ETS2, ETV6, EVI2B, EZR, FAM120A, FBRS, FBXL5, FCGR3A, FCHSD2, FERMT3, FGD4, FKBP8, FLNA, FLOT2, FMNL1, FNBP1, FNDC3A, FNDC3B, FNIP1, FOSL2, FUS, FYB1, GAB2, GCA, GHITM, GLIPR2, GLUD1, GMIP, GNAI2, GNAI3, GNAS, GNB2, GOLM2, GRAMD1A, GRB2, GRINA, GSK3B, GSTP1, GTF2H1, HCK, HECA, HIPK2, HNRNPC, HNRNPF, HNRNPH3, HNRNPK, HOOK1, IDS, IL1RAP, IL2RG, ILF3, ILRUN, INAFM2, IPMK, IQSEC1, IRF2, IRF9, IRS2, ISG20, ITGB2, ITM2B, JMJD1C, JOSD1, KCNJ15, KCTD20, KHDRBS1, KIF5B, KLF6, KLHL21, KLHL24, KMT2C, KPNA4, KRAS, LAMP1, LAMTOR3, LARP4B, LASP1, LIMK2, LRP10, LRRC25, LTAP1, LYST, MAP2K3, MAP3K13, MAP3K2, MAP4K4, MAPK1, MAPKAPK2, MATR3, MAX, MBD6, MBNL1, MBP, MCL1, MCTP1, MCTP2, MED13L, MED28, MEF2A, MEF2D, MEFV, MGA, MGAT1, MGLL, MOB3A, MORF4L2, MSL1, MSN, MSRB1, MTF1, MX2, MYADM, MYD88, MYL6, MYO1F, N4BP1, NAA50, NADK, NAPA, NBN, NCOA1, NCOA2, NCOA4, NDEL1, NDRG1, NFAT5, NFKB1, NFKBIZ, NIBAN1, NIPBL, NR3C1, NUCKS1, NUMB, NUP98, OAZ1, OAZ2, OGFRL1, OSBPL8, P4HB, PABPC1, PACSIN2, PAG1, PAK1, PAK2, PAPOLA, PATL1, PCNP, PDE4B, PFKFB3, PFN1, PHC2, PHC3, PHF20L1, PHF21A, PIAS1, PIK3R5, PILRA, PIM1, PISD, PITPNA, PJA2, PKM, PLAGL2, PLEKHM2, PLEKHO2, PLK3, PLSCR1, PLXNC1, POLR2A, PPDPF, PPP2R5C, PPP4R1, PPP6R3, PPTC7, PREX1, PRKAA1, PRKCB, PRKCH, PRKCSH, PRR13, PSAP, PSD3, PSEN1, PTAFR, PTEN, PTP4A2, PUM2, PXN, QKI, RAB18, RAB1A, RAB1B, RAB21, RAB27A, RAB31, RAB5A, RAB8B, RAC1, RACK1, RAD21, RALB, RALGAPA2, RANBP2, RAP1A, RARA, RASSF2, RASSF3, RASSF5, RBM47, RC3H1, RELA, RGS19, RHOG, RIMOC1, RIPOR2, RLF, RNF111, RNF130, RNF144B, RNF149, RNF19B, RPL10, RPL10A, RPL11, RPL13, RPL13A, RPL15, RPL18A, RPL19, RPL28, RPL29, RPL3, RPL30, RPL32, RPL34, RPL37, RPL4, RPL7, RPL7A, RPL8, RPL9, RPLP0, RPS11, RPS12, RPS13, RPS15, RPS15A, RPS2, RPS20, RPS25, RPS28, RPS3A, RPS5, RPS6KA3, RPS7, RPS8, RTN4, SASH3, SBF2, SCAF11, SCLT1, SEC14L1, SEC31A, SECTM1, SERINC3, SERP1, SETD2, SF1, SF3B1, SGTB, SH3BP2, SHISA5, SIGLEC5, SIK3, SIPA1L1, SIRPA, SIRPB1, SKIL, SKP1, SLA, SLC12A6, SLC15A3, SLC15A4, SLC16A3, SLC20A1, SLC25A13, SMCHD1, SNN, SNX27, SON, SORL1, SP100, SPAG9, SPATA13, SPPL3, SRP72, SRPK1, SSH2, SSR2, ST8SIA4, STAT3, STAT6, STAU1, STAU2, STK10, STK4, STK40, STX11, STX3, STX6, STX7, SUPT20H, SUSD6, TAB2, TAF10, TALDO1, TAOK1, TBC1D1, TBC1D2, TCF7L2, TET2, TET3, TFE3, TGFB1, THEMIS2, TLE3, TLK1, TLN1, TLR2, TLR4, TMBIM6, TMCC1, TMED5, TMEM123, TMEM154, TMEM167A, TMEM248, TMF1, TNFRSF10C, TNFRSF1A, TPD52L2, TPGS2, TPM3, TPM4, TPP1, TRIM25, TUG1, TUT7, TXNIP, UBAP1, UBAP2, UBAP2L, UBASH3B, UBE2D3, UBE2R2, UBR4, UBXN2B, UBXN7, USP15, USP3, USP32, USP34, USP9X, VAMP2, VMP1, VPS13C, VSIR, WAPL, WAS, WASHC4, WBP2, WDFY3, WDR1, WIPF1, WNK1, WSB1, XPO1, XPO6, XRN1, YBX1, YPEL5, YTHDF3, YWHAZ, YY1AP1, ZBTB1, ZC3H12A, ZDHHC18, ZEB2, ZFYVE16, ZKSCAN1, ZMIZ1, ZNF148, ZNF292, ZNF91
Column: 12967_2025_6986_MOESM1_ESM.xlsx-Supplementary_Table_12-Unnamed_1

Genes (158): ACTR3, AKIRIN2, ALOX5AP, ALPL, AQP9, ARF1, ARRB2, ASAH1, ATP6V0E1, ATP6V1B2, BASP1, BCL2A1, BCL3, BHLHE40, BID, BTG2, C5AR1, CASP4, CD14, CD44, CD48, CD53, CD55, CDKN1A, CFL1, CLEC2B, CLEC4E, CLEC7A, CMTM6, COTL1, CSF3R, CSRNP1, CTSD, CXCL1, CXCL16, CXCR4, CYSTM1, DAZAP2, DUSP1, EFHD2, EGR1, EGR3, EIF1, FCGR2A, FCGR3B, FGR, FOS, FPR1, FPR2, GABARAP, GABARAPL2, GADD45B, GK, GLUL, GNA13, GNB1, H3-3B, HCAR2, HCAR3, HIF1A, HLA-C, ICAM1, IGSF6, IL1B, IRAK2, ITGAX, IVNS1ABP, KATNBL1, KDM6B, KLF10, KLF2, LAPTM5, LCP1, LCP2, LDHA, LITAF, LSP1, LYN, MAFF, MARCKS, MNDA, MXD1, NAMPT, NCF2, NFE2L2, NFKBIA, NINJ1, NSMAF, OSM, PCBP1, PCBP2, PELI1, PHACTR1, PICALM, PIK3AP1, PIM3, PLAU, PLAUR, PLEK, PPIF, PRMT2IP, PROK2, PTGS2, PTPRC, R3HDM4, RAB5C, RAB7A, RAC2, RALGDS, RESF1, RGS2, RHOA, RILPL2, RNF13, RPL12, RPL5, RPS16, RPS4X, RPS6, S100A12, S100A6, SDCBP, SELL, SERPINB1, SGK1, SH3BGRL3, SLAMF7, SLC2A3, SLC3A2, SOCS3, SOD2, SPI1, SQSTM1, SRGN, TAGAP, TAGLN2, TANK, TIMP1, TMEM140, TNFAIP2, TNFAIP3, TNFRSF1B, TNIP1, TOM1, TPI1, TPT1, TREM1, TRIB1, TSC22D3, UBALD2, UBE2B, VASP, VEGFA, WTAP, YPEL3, ZFP36L1, ZNF267, ZYX
Column: 12967_2025_6986_MOESM1_ESM.xlsx-Supplementary_Table_12-Unnamed_2; 12967_2025_6986_MOESM1_ESM.xlsx-Supplementary_Table_26-COPD_vs_Controls_Identified_biomarkers

Genes (118): ACTR3, AKIRIN2, ALOX5AP, ALPL, ARF1, ARRB2, ASAH1, ATP6V0E1, ATP6V1B2, BASP1, BCL2A1, BHLHE40, BTG2, CASP4, CD44, CD53, CD55, CDKN1A, CFL1, CLEC2B, CLEC4E, CLEC7A, COTL1, CSRNP1, CTSD, CYSTM1, DAZAP2, DUSP1, EFHD2, EGR1, EGR3, EIF1, FCGR2A, GABARAP, GABARAPL2, GADD45B, GK, GLUL, GNA13, GNB1, H3-3B, HCAR2, HCAR3, HIF1A, IGSF6, IRAK2, ITGAX, IVNS1ABP, KATNBL1, KDM6B, KLF10, KLF2, LAPTM5, LCP1, LDHA, LITAF, LSP1, MAFF, MARCKS, MNDA, MXD1, NCF2, NFE2L2, NINJ1, NSMAF, PCBP1, PCBP2, PELI1, PHACTR1, PICALM, PIK3AP1, PIM3, PLEK, PPIF, PRMT2IP, R3HDM4, RAB5C, RAB7A, RALGDS, RESF1, RGS2, RILPL2, RNF13, RPL12, RPL5, RPS16, RPS4X, RPS6, SDCBP, SELL, SERPINB1, SGK1, SH3BGRL3, SLAMF7, SLC2A3, SLC3A2, SOD2, SPI1, SQSTM1, SRGN, TAGAP, TAGLN2, TIMP1, TMEM140, TNFAIP2, TNIP1, TOM1, TPI1, TREM1, TRIB1, TSC22D3, UBALD2, UBE2B, VASP, WTAP, YPEL3, ZFP36L1, ZNF267
Column: 12967_2025_6986_MOESM1_ESM.xlsx-Supplementary_Table_16-COPD_immune-related_genes_CIGs

Genes (1094): A2M, ABCC4, ACKR1, ACKR2, ACKR3, ACKR4, ACO1, ACTA1, ACTG1, ACVR1B, ACVR1C, ACVR2A, ACVR2B, ACVRL1, ADA2, ADAR, ADCYAP1R1, ADIPOQ, ADIPOR1, ADIPOR2, ADM, ADM2, ADRB1, ADRB2, ADRM1, AEN, AGT, AGTR1, AGTR2, AHNAK, AIMP1, AKT1, AKT2, ALB, AMBN, AMH, AMHR2, ANGPT1, ANGPT4, ANGPTL1, ANGPTL2, ANGPTL3, ANGPTL4, ANGPTL5, ANGPTL6, ANGPTL7, ANOS1, ANXA6, AP3B1, APLN, APLNR, APOBEC3A, APOBEC3C, APOBEC3F, APOBEC3G, APOBEC3H, APOH, AR, ARAF, AREG, ARG2, ARRB1, ARTN, AVPR1A, AVPR1B, AVPR2, AZGP1, B2M, BACH2, BCL10, BDNF, BECN1, BIRC5, BLNK, BMP1, BMP10, BMP2, BMP3, BMP4, BMP5, BMP6, BMP7, BMP8A, BMP8B, BMPR1A, BMPR1B, BMPR2, BPHL, BPI, BPIFA1, BPIFA2, BPIFA3, BPIFB1, BPIFB2, BPIFB3, BPIFB4, BPIFB6, BPIFC, BRAF, BRD8, BST2, BTC, BTK, C3, C3AR1, C5, C5AR2, CACYBP, CALCA, CALCB, CALCR, CALCRL, CALR, CAMP, CANX, CARD11, CASP3, CAT, CBL, CBLB, CBLC, CCK, CCL11, CCL13, CCL19, CCL2, CCL20, CCL22, CCL24, CCL25, CCL28, CCL3, CCL3L1, CCL7, CCL8, CCN1, CCN2, CCN3, CCR1, CCR3, CCR4, CCR5, CCR6, CCR7, CCR8, CCR9, CCRL2, CD19, CD1A, CD1B, CD1C, CD1D, CD1E, CD209, CD22, CD244, CD247, CD28, CD320, CD3D, CD3E, CD3G, CD4, CD40, CD40LG, CD70, CD72, CD74, CD79A, CD79B, CD81, CD86, CD8A, CD8B, CDC42, CDH1, CDK4, CDNF, CELA1, CETP, CGA, CHGB, CHIT1, CHP1, CHP2, CHUK, CIITA, CLCF1, CLDN4, CLEC11A, CLEC4M, CMA1, CMKLR1, CMTM1, CMTM2, CMTM3, CMTM4, CMTM5, CMTM7, CMTM8, CNTFR, COLEC10, COLEC12, CR2, CRABP2, CREB1, CRH, CRHR2, CRIM1, CRIPTO, CRLF1, CRLF3, CRP, CSF1, CSF1R, CSF2RB, CSF3, CSK, CSPG5, CSRP1, CTF1, CTLA4, CTSB, CTSE, CTSG, CTSL, CTSS, CX3CL1, CX3CR1, CXCL10, CXCL11, CXCL12, CXCL13, CXCL14, CXCL17, CXCL2, CXCL3, CXCL5, CXCL6, CXCL8, CXCL9, CXCR1, CXCR2, CXCR3, CXCR6, CYBB, CYLD, CYSLTR1, CYSLTR2, DCK, DDX17, DEFA4, DEFB112, DEFB118, DEFB119, DEFB121, DEFB125, DEFB132, DEFB134, DES, DHX58, DKK1, DLL4, DMBT1, DUOX1, DUOX2, EBI3, ECD, ECPAS, EDN1, EDN2, EDN3, EDNRA, EDNRB, EED, EGF, EGFR, EIF2AK2, ELAVL1, ELN, ENDOU, ENG, EPGN, EPO, EPOR, EPPIN, ERAP1, ERAP2, EREG, ESM1, ESR1, ESR2, ESRRA, ESRRB, ESRRG, F2R, F2RL1, FABP2, FABP3, FABP4, FABP5, FABP6, FABP7, FAM3B, FAM3C, FAM3D, FAS, FASLG, FCER1G, FCGR2B, FCGR3A, FCGRT, FCN2, FGA, FGF1, FGF10, FGF11, FGF12, FGF13, FGF14, FGF18, FGF19, FGF2, FGF20, FGF23, FGF4, FGF5, FGF7, FGF9, FGFR1, FGFR2, FGFR3, FGFR4, FGFRL1, FIGNL2, FLT1, FLT3, FLT3LG, FLT4, FSHB, FSHR, FURIN, FYN, GAL, GALR2, GBP2, GCG, GCGR, GDF10, GDF11, GDF15, GDF2, GDF5, GDF6, GDF7, GDF9, GDNF, GFAP, GH1, GHR, GHRHR, GHRL, GHSR, GIPR, GKN1, GLP1R, GLP2R, GMFB, GMFG, GNAI1, GNLY, GNRH1, GNRHR, GPER1, GPI, GPR17, GPR32, GRAP2, GRB2, GREM1, GREM2, GRK2, GRN, GRP, GSK3B, GUCA2A, GZMB, HAMP, HBEGF, HCK, HCST, HDAC1, HDGF, HDGFL3, HFE, HGF, HJV, HLA-A, HLA-B, HLA-DMA, HLA-DPA1, HLA-DPB1, HLA-DQA1, HLA-DRA, HLA-DRB1, HLA-DRB5, HLA-E, HMGB1, HMOX1, HNF4A, HNF4G, HRG, HSP90AA1, HSP90AB1, HSPA2, HSPA4, HSPA5, HSPA6, HSPA8, HTN1, HTN3, HTR1A, HTR3A, HTR3B, HTR3C, HTR3D, HTR3E, IAPP, ICAM2, ICOS, IDO1, IFI30, IFIH1, IFITM1, IFNA21, IFNAR1, IFNAR2, IFNE, IFNG, IFNGR1, IFNGR2, IFNK, IFNLR1, IFNW1, IGF1, IGF1R, IGF2R, IKBKB, IKBKE, IKBKG, IL10, IL10RA, IL10RB, IL11, IL11RA, IL12A, IL12B, IL12RB1, IL12RB2, IL13, IL13RA1, IL13RA2, IL15, IL15RA, IL16, IL17A, IL17C, IL17D, IL17F, IL17RA, IL17RB, IL17RC, IL17RD, IL17RE, IL18, IL18R1, IL18RAP, IL19, IL1A, IL1R1, IL1R2, IL1RAP, IL1RN, IL2, IL20, IL20RA, IL20RB, IL21, IL21R, IL22, IL22RA1, IL22RA2, IL23A, IL23R, IL24, IL25, IL26, IL27, IL27RA, IL2RA, IL2RB, IL2RG, IL31RA, IL32, IL33, IL33R, IL34, IL36A, IL36B, IL36G, IL36R, IL36RN, IL37, IL38, IL4R, IL5, IL5RA, IL6, IL6R, IL6ST, IL7, IL7R, ILK, INHA, INHBA, INHBB, INHBC, INHBE, INPP5D, INSL3, INSL4, INSL5, INSR, IREB2, IRF1, IRF3, IRF5, IRF7, IRF9, ISG15, ISG20, ISG20L2, ITGAL, ITGAV, ITGB2, ITK, JAG1, JAG2, JAK1, JAK2, JUN, JUND, KCNH2, KDR, KITLG, KL, KLKB1, KLRC1, KLRC2, KLRC3, KLRD1, KNG1, KRAS, LACRT, LALBA, LANCL1, LAT, LBP, LCK, LCN10, LCN2, LCN8, LECT2, LEFTY1, LEFTY2, LEP, LEPR, LGMN, LGR4, LGR5, LGR6, LHCGR, LIF, LIFR, LILRB3, LIMS1, LMBR1, LMBR1L, LPA, LRP1, LRSAM1, LTB4R, LTBP1, LTBP2, LTBP3, LTBP4, LTBR, LTF, LYZ, MALT1, MANF, MAP2K1, MAP2K2, MAP3K14, MAP3K8, MAPK1, MAPK14, MAPK3, MAPK8, MARCO, MASP1, MASP2, MAVS, MBL2, MC1R, MC2R, MC4R, MCHR1, MCHR2, MDK, MET, MLN, MLNR, MMP12, MMP9, MPL, MPO, MR1, MSR1, MSTN, MTNR1A, MTNR1B, MUC4, MUC5AC, MX1, MX2, MYDGF, NCK1, NCK2, NCR2, NDP, NDRG1, NEDD4, NENF, NEO1, NFAT5, NFATC1, NFATC2, NFATC3, NFATC4, NFKB1, NFKBIB, NFKBIE, NFKBIZ, NFYA, NFYB, NFYC, NGFR, NLRX1, NMB, NMBR, NOD1, NOD2, NODAL, NOS1, NOS2, NOX1, NOX3, NOX4, NOX5, NPR1, NPR3, NR0B2, NR1D1, NR1D2, NR1H2, NR1H3, NR1H4, NR1I2, NR1I3, NR2C1, NR2C2, NR2E1, NR2E3, NR2F1, NR2F2, NR2F6, NR3C1, NR3C2, NR4A1, NR4A2, NR4A3, NR5A1, NR5A2, NR6A1, NRAS, NRG1, NRG2, NRG3, NRG4, NRP1, NRP2, NTF3, NTF4, NTS, OAS1, OASL, OGFR, OGN, OLR1, OPRD1, OPRK1, OPRL1, OPRM1, ORM1, ORM2, OSGIN1, OSMR, OSTN, OXTR, PAEP, PAK1, PAK2, PAK3, PAK4, PAK5, PCSK1, PCSK2, PDGFA, PDGFB, PDGFC, PDGFD, PDGFRA, PDGFRB, PDGFRL, PDIA2, PDIA3, PDK1, PDYN, PF4, PF4V1, PGC, PGF, PGLYRP1, PGLYRP2, PGLYRP3, PGLYRP4, PGR, PGRMC2, PI15, PI3, PIK3CA, PIK3CB, PIK3CD, PIK3CG, PIK3R1, PIK3R2, PIK3R3, PIK3R5, PLA2G2A, PLAAT4, PLCG1, PLCG2, PLSCR1, PLTP, PLXNA1, PLXNA2, PLXNA3, PLXNA4, PLXNB1, PLXNB2, PLXNB3, PLXNC1, PLXND1, PML, PMP2, PNOC, POMC, PPARA, PPARD, PPARG, PPBP, PPIA, PPP3CA, PPP3CB, PPP3CC, PPP3R1, PPP3R2, PPP4C, PRDX1, PRDX2, PRF1, PRKCA, PRKCB, PRKCG, PRKCQ, PRL, PRLHR, PRLR, PROC, PROCR, PROK1, PSMC1, PSMC2, PSMC3, PSMC4, PSMC5, PSMC6, PSMD1, PSMD10, PSMD11, PSMD13, PSMD14, PSMD2, PSMD3, PSMD4, PSMD5, PSMD6, PSMD7, PSMD8, PSME1, PSME2, PSME3, PTAFR, PTGDR, PTGDR2, PTGDS, PTGER2, PTGER3, PTGER4, PTGFR, PTH, PTH1R, PTH2R, PTHLH, PTK2, PTK2B, PTN, PTPN11, PTPN6, PTX3, QRFP, R3HDML, RABEP1, RABEP2, RAC1, RAC3, RAET1E, RAET1G, RAF1, RARA, RARB, RARG, RASGRP1, RASGRP3, RBP1, RBP4, RBP5, RBP7, REG1A, REG3G, RELA, RELB, RETN, RFX5, RFXANK, RFXAP, RIGI, RLN1, RLN3, RNASE2, RNASE3, RNASE7, RNASEL, ROBO1, ROBO2, ROBO3, RORA, RORB, RORC, RSAD2, RXFP1, RXFP2, RXRA, RXRG, S100A1, S100A10, S100A11, S100A13, S100A14, S100A16, S100A2, S100A7, S100A7A, S100A8, S100A9, S100B, S100P, S100Z, S1PR1, S1PR2, SAA1, SAA2, SBDS, SCG2, SCGB3A1, SCTR, SDC1, SDC2, SDC3, SDC4, SECTM1, SEM1, SEMA3A, SEMA3B, SEMA3C, SEMA3D, SEMA3E, SEMA3F, SEMA3G, SEMA4A, SEMA4B, SEMA4C, SEMA4D, SEMA4F, SEMA4G, SEMA5A, SEMA5B, SEMA6A, SEMA6B, SEMA6C, SEMA6D, SEMA7A, SEMG1, SEMG2, SEPTIN7, SERPINA3, SERPIND1, SFTPA1, SFTPA2, SFTPD, SH2D1A, SH2D1B, SH3BP2, SHC1, SHC2, SHC3, SHC4, SLC10A2, SLC11A1, SLC22A17, SLC29A3, SLC40A1, SLIT1, SLIT2, SLPI, SLURP1, SOCS1, SOD1, SORT1, SOS1, SOS2, SP1, SPINK5, SPP1, SRC, SSTR1, SSTR2, SSTR5, STAB2, STAT1, STAT3, STC1, STC2, STING1, SYK, SYTL1, TACR1, TAFA1, TAFA2, TAFA3, TAFA4, TAFA5, TAPBP, TAPBPL, TBK1, TCF7L2, TCHHL1, TEC, TEK, TFR2, TFRC, TG, TGFA, TGFB1, TGFB2, TGFB3, TGFBR1, TGFBR2, TGFBR3, THBS1, THPO, THRA, THRB, TIE1, TINAGL1, TK2, TKFC, TLR1, TLR2, TLR3, TLR4, TLR7, TLR8, TMPRSS6, TMSB10, TMSB4X, TNC, TNFRSF10A, TNFRSF10B, TNFRSF10C, TNFRSF10D, TNFRSF11A, TNFRSF11B, TNFRSF12A, TNFRSF13B, TNFRSF14, TNFRSF18, TNFRSF19, TNFRSF1A, TNFRSF21, TNFRSF25, TNFRSF4, TNFRSF8, TNFRSF9, TNFSF10, TNFSF11, TNFSF12, TNFSF13, TNFSF13B, TNFSF14, TNFSF15, TNFSF18, TNFSF4, TNFSF8, TNFSF9, TOR2A, TPM2, TRAF3, TRH, TRHR, TRIM22, TRIM5, TRPC4AP, TSHB, TSHR, TSLP, TUBB3, TXK, TXLNA, TYK2, TYMP, TYROBP, UBR1, UBXN1, UCN2, ULBP1, ULBP2, ULBP3, UMODL1, UNC93B1, UTS2, UTS2B, VAV1, VAV2, VAV3, VCAM1, VDR, VEGFB, VEGFC, VGF, VIM, VIP, VIPR1, VIPR2, VTN, WFDC2, WFIKKN1, WNT5A, XCL1, XCR1, ZAP70, ZC3HAV1, ZC3HAV1L
Column: 12967_2025_6986_MOESM1_ESM.xlsx-Supplementary_Table_16-Unnamed_1

Genes (40): AQP9, BCL3, BID, C5AR1, CD14, CD48, CMTM6, CSF3R, CXCL1, CXCL16, CXCR4, FCGR3B, FGR, FOS, FPR1, FPR2, HLA-C, ICAM1, IL1B, LCP2, LYN, NAMPT, NFKBIA, OSM, PLAU, PLAUR, PROK2, PTGS2, PTPRC, RAC2, RHOA, S100A12, S100A6, SOCS3, TANK, TNFAIP3, TNFRSF1B, TPT1, VEGFA, ZYX
Column: 12967_2025_6986_MOESM1_ESM.xlsx-Supplementary_Table_16-Unnamed_2

Genes (10): ACTRT3, FBXL6, FCN3, HBA2, HBB, RXFP4, SNRPD1, STPG4, SYNE4, TAS1R3
Column: 12967_2025_6986_MOESM1_ESM.xlsx-Supplementary_Table_24-Unnamed_8

Genes (8): ARF1, CD14, GABARAP, IGSF6, MARCKS, RPS6, SELL, TIMP1
Column: 12967_2025_6986_MOESM1_ESM.xlsx-Supplementary_Table_26-Unnamed_1

Genes (12): BCL2A1, CXCL16, EGR3, FGR, GABARAP, GK, IGSF6, IL1B, LYN, MARCKS, NFKBIA, SRGN
Column: 12967_2025_6986_MOESM1_ESM.xlsx-Supplementary_Table_26-Unnamed_2

Paper: PMC12382185 (part 2 of 2)
